Paper: PMC8343581 (part 1 of 3)
Source: Rummagene, which extracts columns of genes from supplementary tables. Genes are given as human symbols even where the study used another organism, and not in the table's order.

Column: Table_4.XLSX-proteinGroups-Gene_names
Caption: Click here for additional data file
Genes (2420): CAPG CLTC TERF2IP CPNE1 APOA1 FUNDC2 PLD3 ARMC1 UCHL5 GSPT1 SMCHD1 PEBP1 NDUFA6 METTL13 AVL9 CRYZL1 DAP3 TOP2B RBM10 LYPLAL1 EIF3L NXF1 CLINT1 FUCA2 SERPINH1 IQGAP1 BAG3 TXNDC5 PML ZC3H4 SNRNP200 YLPM1 NKRF HBS1L PARK7 USP15 RPS17 PRPF38B CDK7 DNAJC8 LSM1 ECM1 CHORDC1 CHTOP RBM17 TARS2 COX6C IFI16 DNAJC10 PTBP3 FKBP5 NDUFB11 SMARCD1 CENPC PRRC2A NDUFS7 RALY SUMF2 RPP40 LYPLA2 GNL2 NDUFA2 EXOSC9 SNRPD3 ESS2 DLST IRF2BP2 RPL37A NUDT5 MED15 OPA3 DNPH1 TTI1 RPL35 NIFK TWF2 PRPF38A TXNRD2 RPL22 NDUFS8 ATP5PO VCL RRP1B GRPEL1 DNM1L SYMPK ACSS2 PLRG1 IDH3A HSPH1 ALDOC BCAT1 DDX27 PDAP1 CLTA HACD3 MTPN TELO2 GSE1 VAT1 RPS8 C11orf68 NUDT21 SEC23A DOHH POLDIP2 SLC25A21 AFG2A ZNF787 MAPKAPK2 PLAA RPS4X PITPNA SEC16A RAB10 RBM12B TXNDC17 PSAT1 FANCI SLC27A2 DDRGK1 ALDOA UBE2V1 MEAK7 TMSB4X CKS1B METAP2 P3H1 DBI USO1 SF3B2 NCOA5 RAB32 WDR43 DBN1 BLVRA UQCRC2 NSA2 GPN1 TUBA1C COPS3 FUS HNRNPH1 GATAD2B ELAVL1 DPP3 MORF4L1 RCC2 UBXN6 FHL2 LDHB OLA1 CHURC1 TBCA NBAS SNX1 CHRAC1 SNRPE ZC3H8 TRIM28 RPL7 ERCC6L CDC45 SRP14 RNF20 TMT1A STAT5B ACOT13 TSC22D4 PHB1 KRI1 NECAP2 DCTN1 PDIA3 TXLNA ENOPH1 MYBBP1A YBX3 COPB2 KPRP CDK5RAP3 PCM1 PSMB5 PLIN3 TOMM40 SEPTIN6 HIBCH RPS20 RNF5 CNOT12 ALDH1B1 PPME1 SEPTIN7 NUCB2 QKI LIG1 POLR2E YWHAB BOP1 RFC5 NAP1L1 LTN1 ZMPSTE24 HSD17B4 THUMPD3 HEXB SSB HRNR RDH11 YTHDC1 NNT ZC3H13 KHSRP MRPS5 TSN SCYL1 GUSB RPIA TOP1 COA4 SRSF11 KLC2 HP1BP3 RPL14 SAFB2 ACOT9 HSPD1 EXOSC2 MRPS35 MTX1 WDR44 PPP6R3 NUDCD2 AATF VAPA MRPL45 UTP3 USP48 PPP6C ICAM1 PYCARD CFL1 GATA1 RPL5 ODR4 MACROD1 TRIM33 SDHB SNRNP40 FLOT1 BTF3 RPL7A PPIL1 MAD2L1 BRCC3 QNG1 KIF2C UBXN1 FERMT3 LSM3 HNRNPM PPT1 CD44 CAST ELP1 KDM2A SF3A2 NOC2L GNL1 NUP93 PPAN TFRC YARS2 RAP1GDS1 NOC3L TIMCC SPTA1 ADD1 ATP5PB AK1 NASP MYDGF RPS3 XRN2 COX17 SSRP1 NFE2 STAT2 TTC4 MYL4 KIAA1143 USP24 TMEM14C HEMGN SKIC8 CHMP4B PPA2 ELP2 ATP5F1C DECR1 ARL15 SLC25A3 LRRC40 NUP210 HPF1 PPIA ECH1 UQCRH CSTF3 SEL1L MAP1B DHX9 PDIA4 AP3D1 MRPS9 HINT2 UBLCP1 GPATCH4 GBP4 CDC42 EIF3G COA7 SRSF9 TRPV2 UBL4A S100A16 MCM6 CCAR1 SPAG9 HSD17B11 OARD1 GEMIN4 DAZAP1 PLBD2 NDUFA10 PCK2 MMUT SAR1A MPP1 GCLM FASTKD2 THOC6 LAMTOR5 UTP14A YME1L1 PITHD1 EIF4A2 P4HB ZNF428 EIF1B CAPN2 RPL13 INTS1 GALM VRK1 GSTK1 SYNGR2 VPS26A ANXA4 SLC25A6 S100A1 ACO2 ESYT1 ZC3HAV1 CRKL CDK1 SUB1 ASPH NR2C2AP ANP32A SDSL TPR AP2B1 HNRNPUL1 TXNDC9 LAP3 MRPL41 BID LRCH3 PPP4R2 CTBP1 YWHAE PPIL2 LAS1L RPL18 TFAM MTCH2 THG1L EPPK1 CUL5 MINPP1 NMT1 GRSF1 NUP58 TBC1D15 PLP2 RECQL NUCKS1 MCM3 AK6 UNC45A LARP1 HTATSF1 TAF15 TSNAX EPHX1 TOMM70 APOBEC3B NELFCD H1-10 IFI35 ELOC CARHSP1 DRAP1 NME2 TIMP1 ACAT1 COPS2 CFAP298 EIF1 CNPY2 PTCD3 UFSP2 HYOU1 ASPSCR1 QPRT SNRPD2 NCSTN NUP205 EDC3 PTBP1 EPS15L1 PPP4R1 AP1M1 ABCF3 PPAT SMC2 PSMA1 LARP4 PCYOX1 WDR70 RNASEH2A CLIC4 MFGE8 CORO1C STOM SPRY4 NHP2 TRA2B RPL21 SFPQ ATIC MYH9 ABHD16A CENPV CMSS1 COX20 EBP CCDC86 MRPS18B RFC4 TNPO3 EIF2S1 POLRMT NDUFV2 HBZ HNRNPA3 PAPSS1 GPD2 FAF2 STUB1 PIGS MRPS34 RPAP3 PCLAF HMGB2 RAB27A POLR2C ZYX PLEKHF2 SRI ACSL1 TRAPPC3 ACIN1 ARG2 CDC5L PRDX6 RNMT ELOB ATP6V1G1 CCT6A CDCA5 TUBB6 EIF3F WDR1 POLE3 GATAD2A PRPF6 DNM2 RBM25 SF3B5 LIG3 NOL9 VPS45 NIT2 DR1 EIF2AK2 LAMP1 BCAT2 EPB41L2 NUP107 PPID SYAP1 PRIM2 SLC30A7 MRPS15 UTP15 NUDCD1 GNL3 RPS6 B2M TACO1 ARHGDIB CDK4 PAK2 PTRH2 TJP2 ALDH1A1 HSBP1 KGD4 NT5DC1 AKAP1 ACYP1 MRPL12 FDFT1 ACADVL EIF5B CWC27 BCAP31 LYRM7 GAK SRP9 NSUN2 RNH1 RPL23A COX6B1 RPS15 ENO1 ISCU EBNA1BP2 CANX RBM12 LRRC59 HNRNPAB ENDOG NOSIP PSMD2 PLOD1 OAT SSBP1 RAD23A SUGP2 LGALS8 H1-3 MRPL44 DNAAF5 CDV3 TCAF1 AAMP DHCR24 FADS1 TRIP13 EEF1E1 EIF4A1 LYPLA1 DPM3 DHCR7 CA8 PRKAA1 DCAF7 CLCN7 SESN2 PRPS2 EIF2B5 MRPL48 PPP2CB MAP4 ATP5ME IKBIP C9orf78 MRPL47 PELP1 RSL1D1 ZNF593 MRPL49 SRM RIOK1 GPKOW TIMM8A ACAD9 DDX50 ATP2A2 TACC3 ELAC2 RRP8 PHIP ARHGEF1 ZPR1 LRRC47 SMNDC1 HIBADH RPA1 RNF181 XIRP1 NUP50 DDX56 HNRNPUL2 GDI2 CSTF1 BLOC1S5 RANBP3 SPR HDDC2 CCT5 OXCT1 HADHB RIC8A PSMD6 PRDX2 NCAPH LANCL2 ALDH16A1 CBX1 RPS29 RPLP1 TBL2 AARS2 CEBPZ USP5 POLR2L SNX2 GART MVD SET TOMM34 ERP29 MAP2K2 USP47 TBC1D24 PSMB4 ACO1 PSMC6 PAGE1 EXOC8 CKB TBCC EEA1 LUC7L RBBP4 EFTUD2 UBFD1 GZMB THUMPD1 REPS1 RPS27 PSMA2 PA2G4 PPIE ASAH1 TNPO2 SNIP1 SNX5 TP53BP1 TKFC SH3GL1 CLIC2 CPSF6 FBL IMPA1 CTSZ VIRMA NAMPT TRAFD1 TUBB4A CFAP20 SEC23B EXOSC5 MCM3AP MIX23 STRAP UTP4 PREB PPP1CA SPTAN1 NDUFAF3 SUGT1 SERPINE1 CCT8 USP8 TP53RK NDUFS2 VAMP8 PIP4K2C CBS PSME4 IGF2R NUP88 EIF2B1 SLC25A1 PSMC5 CCT2 RAB3IL1 PPIG AP1S2 DSC1 HBQ1 RCN2 KPNA4 PFDN4 MTHFD1 AAMDC PITRM1 RBM14 CD47 DHX37 BRAT1 NUP85 KTN1 OSBP PPOX PAF1 HBE1 WBP2 POLDIP3 MYADM TM9SF2 ALDH18A1 SHMT1 AGL RPRD1B ADAR TIMM44 THRAP3 SCAF4 MTHFR DCAF13 DPY30 ITGB1 OGDH EDF1 PSMG1 DDB1 SRPRA NCAPG SPTLC1 CCNB1 RPN1 HMOX2 ISG15 RPS21 NCAPD2 MTHFD2 NONO SPAG5 SNX12 ERLIN2 UROS MAGEC1 NES ARPC1B AGPAT1 HSDL2 MCU WDHD1 DNAJC7 ACTN4 ATAD3A HNRNPU SMAP2 EIF4E ETFA GMPS TMPO CDK9 SKP1 SNX6 AURKB RBM3 PGK1 NRBP1 HMGCS1 TTC1 SOD1 ACTR1A FN3K GCC2 IDI1 ATP6V1H MMS19 MCCC2 PRKAR2B SRSF10 DARS2 UBA3 SLC1A5 TUBB CPPED1 REEP6 ANXA1 GLRX5 RIMOC1 TBL3 PSMD14 ARRB1 RAB3GAP1 ZC3H14 TRMT2A TRMT1L ETF1 HDAC1 DNASE2 CPOX GLUL PAGE5 GNAI2 ITGB3 LUZP1 NGDN HMGB3 RPL36 PES1 HIC2 RIOK2 CRYZ RPL8 BCAS2 SEC63 MCAM FDPS ERMP1 AP3B1 PELO TIMM50 RTF1 SNAP29 PFDN2 PNN RNF113A EXOSC3 RPA2 PLK1 PYM1 APOOL RBM4 AGPS PUS1 OTUD6B SSR1 WDR77 MRE11 PSMB3 SBNO1 FH SYPL1 SART3 IWS1 PUS7 PSMD9 AKAP12 ANXA6 CHAMP1 SNU13 RPL32 RNASEH2B AKR7A2 NDUFS5 NUP62 RBM27 FHOD1 EMC2 DYNLT1 JUNB KRT1 DNTTIP2 STAU1 HGH1 HNRNPLL KYAT3 DHODH CBFB ANK1 RAB5B ATP1A1 NDUFA5 WDR74 RTCA SCAF8 DIABLO SCFD1 RAB21 CCDC47 RPL3 ZMYM4 EIF2B3 COX7A2 WDR33 STX7 EML2 LIMS1 JARID2 TAP1 DNAJB11 POP1 DLAT VARS1 XPOT RBM8A PPP5C ZFR TCERG1 PRPF8 PRDX5 NPEPPS PPP2R2A FDXR FLAD1 MYCBP TMED9 PDS5A MRPS23 RPN2 SERBP1 NDUFB10 BPNT1 CLUH SFXN1 RBBP7 SNX3 ADSL GOLGA7 TMEM126A HADHA KIF11 MYL6 NDUFS1 SLIRP PRC1 RPL17 DHX30 ALDH1A2 DDX5 PDLIM1 PFN1 MPDU1 PTER PSMC1 BUD31 STAT5A GCN1 IGF2BP2 ESD GLS MTX2 ARAP1 PXN MRPL1 DDX23 PDCL3 RBM42 LSR TIAL1 RIF1 CMIP HK2 GLOD4 ARFGAP2 KRR1 CTPS1 CTR9 CTNNBL1 PPP2R1B GBE1 PDCD6IP RRP1 EIF3D ACADM EIF2B4 ELP3 CZIB ZMYND8 SLC35A4 GSS CALU EIF3B PSMD12 PIN1 RPL29 VTA1 MSH6 RPA3 NOP16 RAB3GAP2 MRPL28 SAP18 VASP NMI SSU72 SLC16A1 NAPG TRIR AP3M1 SQLE PRPF3 BAZ1B LASP1 ITGA5 PARVB GPI VDAC1 SLC25A13 BTF3L4 S100A13 HSPA4 KIF2A PSMB1 PTRHD1 FHL3 RPL11 TMA7 SAR1B KRT18 ZC3HC1 RDX ACADS PPIF PHF5A UAP1 HSPBP1 PSME3IP1 TBCE LRRFIP2 BAIAP2 GLG1 ABHD14B RABL6 GFM1 RAB14 DIAPH1 COLGALT1 GPS1 TOLLIP DCTN6 STOML2 NUBP1 FTL GNS MCM7 PGAM5 MATR3 RDH13 DUS3L PRRC1 HDLBP GMFB GIGYF2 CHD4 ABCF1 ACSL4 PHGDH SCAMP3 VBP1 OPLAH EIF3A GTF3C1 NGLY1 MAPK1 IDH2 MTOR ATP5PF DNAJC19 TLN1 FLNA HDGF DPYSL2 ATP6V1B2 TRIM25 DCTPP1 PDCD6 FLNB MANF CDC73 CPVL IDH3B CALB1 CORO7 PSMD8 COPE MGST3 CCDC124 NOC4L DPF2 LSG1 HMMR HRC NIBAN2 NOLC1 DDX41 DCTN3 PAICS TPD52L2 EIF2A NPLOC4 DNAJC21 MTDH DDX54 RNPEP USP11 APIP OSGEP ATP6V1A EIF2D PSMA3 SLC25A22 YWHAZ BCCIP DBNL ETFB OXA1L AHCTF1 S100A11 HLTF VIM UFD1 APOBEC3C ECPAS RAB11FIP1 GHITM TTC27 UBAC1 VPS51 FAM114A2 ARL6IP4 ME2 EIF3H CLIC1 HMGA1 SRP68 SEC11A RAP1A ARL8B POLA2 HEBP2 NAPRT TMX1 TRA2A PSMD13 RANGAP1 EWSR1 TIMM13 CNDP2 RMDN3 CPSF3 CMPK1 PPM1G NTPCR RPS14 URB1 DDX1 SEC61A1 USP7 AKR1A1 MAGEB2 IARS2 SUCLG1 COMMD5 PAK1IP1 CDC123 RNF2 PDIA6 SNCG SRPRB ANKHD1 TSFM SEC31A DDX21 TALDO1 CSRP1 STRN SEH1L SOD2 IDE OXSR1 RPS9 SORT1 INTS14 ERAP1 CPNE3 PARP1 CPSF1 MRPL54 RPL30 MCFD2 LSM12 CYB5R1 AP2A1 CAPZB ZFPL1 ACSL3 COASY GAR1 ARMC6 PCNA HDAC6 CSTF2T NTMT1 KCTD5 CNPY3 EIF4B SNAP23 NAT10 RPL26L1 RNPS1 EIF5 PRMT3 AP3S1 MT-CO2 DARS1 CYP51A1 VPS39 PITPNB PGP EEF1G TAF7 GORASP2 PAPOLA GRHPR PPP2R5D IPO11 PDCD4 RAD23B HNRNPC MDC1 NARS1 NANS AFDN NUSAP1 CLTB ATL3 PRPF4 TNPO1 NUP98 AIMP2 PDXK CLNS1A LRWD1 COPG2 TOMM20 ADSS2 COMMD9 PRPS1 NDUFV1 RPL13A MFAP1 PCBP2 CMTR1 FKBP1A SH3GLB2 UBE2L6 HUWE1 PRMT1 SNX17 STAT3 CYC1 ARCN1 TPP1 STMN1 PTGES2 RBM39 PSIP1 PYCR1 RAB35 SMC4 KRT9 ACAT2 UBTF ANP32B DENR TYMS PABPC1 NDUFS6 LSM2 GOLGA3 AGFG1 DPH5 GTF3C3 ALDH2 DDX18 SIN3A SELENBP1 CAB39 AP1S1 MORC3 DYNC1LI1 PLOD3 AIP NPM1 RPL12 DNAJB1 RMDN1 ZNRD2 HMBS CLASP1 HNRNPA2B1 GSTO1 ZC3H15 SPCS2 CHD1 RSF1 TOMM5 FECH SF3B4 CS C1orf35 GMNN NDUFAF2 PEX19 DFFA PDLIM4 BUB3 HBG1 WDR36 AHSA1 NCBP3 RPS13 COA6 POLR1G KRT19 EHBP1L1 TUFM SNRPD1 SEC13 SEPTIN9 NAXE CIZ1 SPTBN1 ATP6V1E1 RPL27 HARS1 RPL35A NIPSNAP3A NUP43 GLRX3 DCPS DDX17 EXOC2 AASDHPPT OCIAD1 TUBB8 PRP4K HEXIM1 AHNAK HNRNPA0 MTHFD1L OPA1 UBXN7 YOD1 DGAT1 NQO2 SLC25A11 VPS33A SF3A1 RPS6KA3 BAG6 LZIC GLUD1 HPRT1 PAFAH1B3 WDR5 ZCCHC3 NOTCH1 SPN VDAC3 MAP1S CDCP1 SAFB PROS1 AKAP8 UGGT1 WDR26 EPB41 HCLS1 SCP2 LSM14A IQGAP2 RUVBL1 STXBP3 BANF1 NOB1 NUP160 HSPE1 STT3B MCTS1 ANXA3 ATG4B RHOT1 APOO PBK EPRS1 DDX10 RPL31 MOV10 POLR2G STIP1 FUBP3 ANP32E MDH2 THOC3 SRSF6 NDUFAB1 IMPDH2 GALK2 VPS28 MRPL39 ZWINT PARN NUP214 BAG1 NOP53 USP10 USP14 LGALS1 MRPL53 G3BP1 CD2BP2 CDK12 SPCS3 LUC7L2 SUN2 LBR UBE2M CYFIP1 SAMM50 TRIP6 LARS2 IKZF1 CAPZA2 PPIH PEPD SLK YPEL5 PMPCB PDIA5 LTA4H NUP153 UTP6 AAAS LSM8 CSNK2B PWP2 NOP10 SEPTIN8 PCYT2 BYSL PFDN5 MRPS7 RPS6KA1 TPMT GSN TXNDC12 SYF2 ATP5F1D BROX CTNND1 ADK TXNL1 LARP4B HMGCL EXOSC7 PKP3 GGCT CMAS RBM28 NAE1 LMAN1 UFL1 CPSF2 TCEA1 ACAA1 NAP1L4 TXN GOLPH3 CSTF2 SURF6 GSTP1 GEMIN5 ATAD3B TUBA4A PFKL VAC14 HNRNPR PAIP2 AIFM1 EDC4 NOP56 RAP1GAP TAF8 DSG1 KRT8 MOB4 YKT6 PUM3 NT5C PFDN1 DRG1 CCDC12 TMED7 PSMG2 STIM1 FTSJ3 ISYNA1 MIA3 UBE2T JMJD6 NUDT3 CTSL TPRKB ALYREF SF3B6 VPS18 OGFOD1 TPT1 NPC2 RAB7A FKBP3 RBBP5 NLN PRKCSH RRP12 PRKAG1 THOP1 PDHA1 CAPN1 FLII PSMD5 CUL2 PYCR2 MRPS22 WDR55 SSR4 TPM4 RACK1 PRCC RRBP1 XRCC5 TUBB2B TRMT10C PPP1R14B SURF4 CAP1 CCT4 ATP1B3 MRPL50 SMARCA5 TFG LONP1 IST1 TXNRD1 ATP6V0A1 TPP2 PAIP1 UROD ATP6V1F RPS16 TXN2 UFC1 PYGB NVL MKI67 RBM22 COPS4 CHCHD4 SEC24C WDR12 CDC37 SAAL1 LEMD3 GOLGA2 RAN NAPA COX5A LAMTOR3 MBD3 EEF1D RAP2B EXOSC10 BAX PNPO IFT25 CRTAP MAT2B BRK1 PKN1 STXBP2 RANBP2 CPSF7 MCMBP RCOR1 TKT LRRFIP1 CIAO1 CTCF CYRIB CBR1 RPL4 AP1G1 ENY2 ACTN1 EIF2S2 UBE2G2 UBAP2L SEC24A PRPF31 SNRPF MTA1 NDRG2 ACADSB KRT2 TIMM8B BAG2 NDUFA9 ZC3H18 MEPCE PPP2R1A KARS1 STXBP5 CAPZA1 SCAF11 GYG1 SAE1 CLCC1 SPC24 CRK PSMB6 UBAP2 PRKAR2A ECI1 TGM2 XPNPEP1 NOL11 HEATR3 RRS1 ABL1 PLCB3 ZFP91 RRM2 MCM4 OGFR ACAA2 RPF2 COX6A1 CD2AP SEPTIN11 NELFE RPS7 SRP72 GTSF1 MACF1 MRPS31 MSH2 HM13 NDUFA13 MRTO4 VAPB VPS33B DPM1 EFHD2 PCNP DDX42 GAPDH ALDH9A1 ARHGAP18 GFUS TMEM33 ANXA7 PRKRA RPL18A VDAC2 DDI2 PSPC1 FAH RPL9 RPS2 PREP SUPT16H SSBP3 MT-ATP8 MAT2A GNB1 FLNC PPM1F S100A4 PPP2R5A SEC23IP GRWD1 SH3GLB1 CCT3 EPS15 PKLR GCSH ACACA RPS24 TTLL12 KRT16 SRP54 PPP3R1 MAVS GRN SLC25A10 EIF3J HBA1 MYH10 NAA15 DCXR CYCS PAFAH1B2 MLLT1 ESF1 PMPCA KRT14 POLR1C ARPC3 DNAJC9 USP39 IARS1 LMNA LMAN2 RRP15 PWP1 SUCLG2 CEP170 PDHX ABCE1 RPL10A PSMF1 ABCF2 SRRM1 MAPRE2 TOR1AIP1 SARS2 NUDC COX4I1 RHOT2 ARL1 NUCLEOLIN HSF1 EML4 KLC1 BRIX1 DCTN2 PGRMC2 PRKAR1A WDR75 ZNF326 RER1 MLEC HSPA14 RTN4 LARP7 DIS3 UNC13D GLYR1 BMP2K P4HA2 AFG3L2 NDUFA12 SEC61B SF3A3 CNP BLMH ALDH4A1 LMNB2 CACYBP TOMM22 CHERP ECHS1 SLC38A2 ACY1 PSME2 MRPS28 AKT1S1 RBMX POGZ PSMB7 REXO2 TXLNG FTH1 BRD4 PTPN23 NIBAN1 UQCRB PRAME POLR2H SORD YARS1 NUP37 APMAP EIF3K WDR3 ORC2 CSTB ITPA IPO4 MCM5 RRP9 HNRNPD GALK1 MCCC1 SRSF7 CYB5R3 ASCC1 YRDC TSEN2 S100P MRPL38 ADH5 ACBD6 ZW10 DHFR PEX14 GEMIN7 PFKP FAM120A ARMC10 SRRM2 ATXN2L CIAPIN1 CSK LAMP2 RPL19 TIMM9 GMPR DCUN1D1 PSMA7 PRDX3 NELFB HNRNPL SPTLC2 NDUFB9 FSAF1 GFPT1 CPT2 RPS28 WBP11 SBDS STK24 GLB1 HNRNPH3 APOBR FXN GBP5 BCLAF1 UQCRQ PSMB2 OSBPL9 FOSL1 COL6A3 DSTN KIF22 INTS11 PPP6R1 NCLN CMBL PPP4C FAF1 MARCKSL1 NSDHL DOCK7 WAPL HSPA9 MBOAT7 GGH CUTA BZW1 TPX2 CDKAL1 MECP2 MRPS27 PRKDC PGAM1 GSPT2 DNMT1 PGM2 UBE4B KIF4A CAT SMU1 BOLA2 COPS8 CSNK2A2 DPP7 HDGFL2 THOC1 KDM3B SPC25 NME1 WDR82 BMS1 PSMD4 HNRNPF FKBP8 EXOSC4 PNPT1 SACM1L DHRS9 PSMD7 RAB5A U2SURP ATOX1 UTP18 CPSF4 FUBP1 UBE2A EPHX2 PDCD11 PFDN6 DSP TMEM214 POGLUT3 AHCY PIP4K2A SLC5A6 CCT7 AIMP1 VPS4A LETM1 CAVIN2 RBMXL1 NDUFB4 ARFIP1 TMED2 RPS12 MAN2B1 CTTN COX5B CBX3 PDLIM7 CAD USP19 PACSIN2 FAM162A DTYMK NSF YBX1 SEC22B DNAJC11 AQR PNP CCDC6 ATP5F1A BCL2L1 PGM3 TGFB1 MDN1 GP1BB MNAT1 UPF1 AUP1 AK3 XPO5 KPLCE UHRF1 MESD MACROH2A1 DUT DCD PPP2R5C LZTFL1 KPNB1 ACSM3 HNRNPH2 TRMT112 TF METTL1 ANXA11 PCMT1 SF3B1 EIF4G2 NSUN5 TUBA1B RPS19 RBM15 IMMT PPIB NPM3 SMIM1 PHF6 COTL1 RPS25 HNRNPDL CHMP2A HK1 ATXN10 SMARCE1 OTUB1 WTAP LSM6 RRM1 GTPBP4 GNPDA1 TBCD GALNT2 CKAP5 APEH ARIH2 THYN1 P4HA1 SHMT2 PGD C1QBP PGRMC1 EED DIMT1 PSMC4 FMNL1 NUTF2 SHTN1 ARF5 NOP58 SERPINB1 PBDC1 LSS COIL PANK4 PRIM1 FARSB POR NMD3 MAP2K1 SNRPA RUFY1 RARS1 ERO1A FXR2 SNRPA1 PTPN1 SPCS1 POFUT1 ZNF622 NAA50 TOP2A PPA1 RGS10 CCDC22 RPL24 SUN1 IDH1 COPZ1 TBCB SNW1 GINS4 CORO1B PDLIM5 TUBB4B PPP1R14C CARS1 MAGEC2 TSLIG3A TOE1 POLD1 ABI1 BCL2L13 PRRC2C ATP5MF GANAB PI4KA CAVIN1 CALR KRT5 SEPTIN5 NDUFA8 EHD1 RPL15 ARPP19 CDK5 KPNA2 ARID3A RBM6 DNAJA2 UFM1 CTSB HADH DHX16 MICOS13 GBP2 ERP44 PRPF40A BABAM1 PPP1CC EHMT2 RPL23 ANAPC1 TIPRL NUBP2 NHERF1 COPS7A TMEM43 JPT1 DDAH2 NOP2 POLR2B LUC7L3 PABPN1 ZWILCH ECI2 TECR DCPH1 STRN4 NUCB1 INTS3 COPA RBM34 CLPB CUL4B EXOC3 GAPVD1 TMEM70 ANXA5 RTRAF DDX47 MCRIP1 SLTM COPB1 F11R RANBP9 LSM7 BHLHE40 XPO7 GOT1 PPP1R8 CTSC THOC7 ISOC2 NDUFS3 ATP5PD NUP54 TSR1 LTV1 SRPK1 GABPA INF2 NUB1 TRAP1 KRT10 RHOG BZW2 CAND1 TCOF1 DUSP23 PTGES3 MOGS GSR ATP5MG UBA6 SUCLA2 USP34 LARS1 CTU2 COPS6 DAXX ARHGAP1 LRPPRC PSMA4 NOP14 ANAPC7 AGK TPM3 CCDC9 FIP1L1 PSME3 PHPT1 IGBP1 G6PD MAPRE1 PPIL4 THOC5 DNAJA3 RAC2 NUFIP2 EMC1 LRPAP1 PSMD1 RAB1A RCC1 HEATR1 THBS1 YWHAG CISD1 YWHAH RPL7L1 SMARCD2 DNPEP RAE1 RAD50 ILKAP PPP1CB ACP1 TSLIG3B EXOSC6 EIF3M RNASET2 ASNS PSMD11 RARS2 DYNLL1 ADI1 ATP5MK METAP1 ZCCHC8 TAGLN2 GLO1 MRI1 AGPAT3 EMD DERL1 SLC2A1 CHCHD3 RCSD1 TFB2M HSP90B1 GBF1 PSMA6 RALA SERPINB2 MAD1L1 PTPN7 MPC2 FASTKD4 GNB1L HSD17B10 NOL6 TJP1 PSMC3 KDM1A CSE1L APRT DCTN4 DHX38 GPATCH11 UBR4 ZNF207 PICALM ESYT2 CCAR2 CDS2 ILF3 SQSTM1 UQCRC1 ARPC5L COPS7B NUMA1 TSC22D2 RHEB RPRD2 MYO1D ACTR3 TOR4A LMNB1 RPLP2 NUP188 FKBP4 RDH10 RSU1 EIF4G1 ATP6V1D EXOSC8 CDC23 MAK16 FEN1 BLVRB NSFL1C NUP133 CYB5B PSME1 YWHAQ ZNF638 MSI2 PSMA5 STX12 PQBP1 SDF4 DHX15 DDX46 BSG KIFC1 EXOC6 UBE2K ISOC1 FASN NUMB THOC2 CIRBP TES MRPL9 MAPRE3 MTREX IPO5 FAU GALE HSPB1 ACBD3 SGTA TMOD3 EIF3I HTATIP2 OGT HINT1 PSAP RPL38 DKC1 SMS PREPL SCCPDH ARPC5 SNX9 CUL4A UBQLN1 LDHA MRPL27 PGLS LIMA1 SDHA DIP2B UBE4A PDHB ARF4 MRPL4 EXOC4 WDR46 NELFA COPG1 SLC7A5 RAB5C TARDBP LANCL1 WDR18 STRBP ATP6V1C1 IPO9 DLD DEK PRKCB EMG1 SARNP NCBP1 RAVER1 ZC3H11A DNAJC2 BKGD DYNC1H1 PTPN11 TK1 DDX39A RPL28 MPST UBA2 XRCC6 MRPL11 PRDX1 COMT RENBP SLC3A2 SF3B3 LYAR PABPC4 MPHOSPH10 FARSA PCBP1 PLEC TEX10 GTF2F1 LRBA UTP25 LAMTOR1 POLR3D EHD2 PPWD1 PFAS ILF2 PRPSAP2 JUP UBE2O HAT1 DMTN CRLF3 SEC24B KIF5B CSDE1 API5 MAGOHB CTSD SDF2L1 SERPINB9 NACA ALB PSMD3 GTF2F2 ABHD10 ARPC2 SON UBE2S UMPS WARS1 ASF1A ARHGEF2 AP2S1 RNASEH2C SAMSN1 RPP30 NENF MKLN1
